Gene lists read by software from the paper's tables and supplementary files (Rummagene). Names were converted to human gene symbols, whatever the organism studied; row order is not kept.

Genes (17): ACAP3 ALG3 ANKRD11 AP1AR DPPA3 DVL3 LASP1 MRPL30 NFKBIL1 NPRL3 NSD2 PAX6 PSMB10 RPS13 SSH1 SUPV3L1 ZFYVE27
Column: 41598_2019_Article_51678.nxml--Gene
Caption: Having observed differences in the relationships of myopia at 7 and myopia developing between 7–1**5**  Associations between myopia at age 7 and DNA methylation levels at CpG sitesANKRD11PAX6ALG3SNHG8MRPL30AX746839SSH1LR1F1AP1ARWHSC1NFKBIL1ZFYVE27SUPV3L1DPPA3NPRL3LASP1ACAP3DVL3RPS13PSMB10

Paper: PMC6817861
